Paper: PMC11551356 (part 2 of 4)
Gene lists read by software from the paper's tables and supplementary files (Rummagene). Names were converted to human gene symbols, whatever the organism studied; row order is not kept.

Column: pnas.2404173121.sd04.xlsx-candidate_genes-GEPAD_ID
Genes (1391): WAC, PTH1R, COQ4, KIT, AMER1, CPAP, MMAB, RBM10, SPTBN2, FXN, PITX2, GLYCTK, GRIN2D, DOCK8, SLC4A1, ENPP1, HPS1, KCNC3, SERAC1, AIFM1, HNF4A, DCAF17, YY1, PTCHD1, RNASET2, PGK1, KIF7, RAB3GAP2, UBE2A, RARS2, ELOVL4, CC2D1A, BRAF, ARL6, MTOR, UPB1, ATP6V1B1, FAM120C, ADSL, GPR179, FH, UROC1, ZSWIM6, SLC25A1, XRCC4, HYDIN, RPGRIP1L, MYH9, XYLT1, IBA57, NDST1, NDUFS1, PTPN23, SLC35A2, DEAF1, PAH, TBR1, BCKDHA, HAX1, STAG1, PMS2, BRPF1, FGF14, LAMA2, SOX9, UBR1, NPC2, PEX7, AK2, POLG, SCN3A, CCDC22, TRAPPC2, GABRA1, NFIA, CSNK2B, TWIST1, MANBA, HPRT1, NDUFS4, MDH2, PTEN, NDP, RASA1, RTTN, GRIA1, PGAP1, AAAS, KNL1, EDA, AASS, WDR45B, RHOBTB2, BGN, CRB1, MBOAT7, BPTF, AKT1, TUBB, SLC13A5, PCARE, PLPBP, ZIC1, SHROOM4, CYP27A1, KCNC1, ELAC2, SYT1, COL11A1, SLC4A11, LMX1B, ANKRD11, MAOA, CYC1, ACTL6A, KLHL15, CHAMP1, SRCAP, NYX, DYM, GLIS3, CFAP418, MASP1, TUBGCP4, CEP63, HIVEP2, HYLS1, RFT1, KCTD1, MTR, ERCC6, PEX6, MPDU1, CDK16, LRP4, HMGCL, NEK1, DBT, GFER, SHANK3, GATA2, COX6B1, OTX2, ADCY5, TBX4, FRMPD4, NPC1, MED12, MSL3, POLD1, DNAAF3, ARID1A, ETFB, SKIC2, ATRX, PCCB, KIRREL3, FTCD, TBXAS1, VRK1, SMC3, CHST14, GABRB3, ALG6, UBTF, TGIF1, MOCS2, KIF22, SHH, TMTC3, TMEM231, ASH1L, SMS, PEX2, MAP2K2, PEX13, TSHR, MED23, FUCA1, TBCK, QRICH1, BMP4, BHLHA9, KMT2C, RAB11B, ALDH18A1, COL9A1, COLEC11, GLI2, BOLA3, GNPAT, DPYD, CTSD, SALL4, FANCF, TMPRSS6, TRPS1, SMPD4, TRAPPC11, NALCN, TYR, PIGV, PSMD12, ARSB, FOXC2, MYO5A, CIC, CRYGD, SCN11A, HRAS, DCHS1, MYH6, SPECC1L, ARL13B, WASF1, TSC2, NKX2-1, GM2A, TAF6, AIRE, NDUFA1, BCKDK, PDHX, RPS23, RAC1, STS, OSGEP, DAG1, SYP, ATP6AP2, ACAD9, COASY, ARG1, PNPO, ATAD3A, AFG2A, SCAPER, OPHN1, PUS1, MLYCD, CACNA1D, DDHD2, ERCC6L2, SMCHD1, GNAI1, HNF1B, GNPTAB, SLC16A2, PAFAH1B1, H4C3, GNS, CRX, NPHP1, COL1A1, COG8, THOC6, GNAS, PIGN, CHD8, PIK3CA, OTC, RSPH3, GNB1, RAB3GAP1, ODAPH, UNC80, SLC6A17, RNASEH2A, SLC6A9, DDX3X, SPTAN1, AP1S1, DDOST, HIBCH, DHDDS, SLC35C1, FAM20C, NEU1, PAPSS2, POMGNT2, BTD, EEF1A2, BRF1, AP3B1, BBS7, CC2D2A, FLVCR2, TBC1D23, MCOLN1, PDSS1, SAMD9, PRDM12, TREX1, ARX, MTHFR, FHL1, DLG4, ACSL4, HGSNAT, FOXG1, HINT1, TRIO, BBS4, VPS53, ACO2, SETD1B, OTUD6B, KCNJ10, HNRNPU, CHD2, PTHLH, GJA8, ARSA, ETFDH, GFM1, NBN, DLG2, DLAT, TMEM237, NODAL, TAB2, DDC, TMEM67, PEX3, HACE1, THRB, EVC, ACADM, POMGNT1, CLP1, ARCN1, ZNF148, ACP5, SLC6A8, FAT4, IKBKG, COQ8A, SLC39A13, MFF, CHM, NGLY1, RAB23, KIF5C, AP4S1, FKTN, GBA2, AUH, EED, ADAR, BCAP31, CLPB, NOTCH2, SCN8A, BBS9, TMEM165, BRWD3, SRD5A3, MAPK10, CDK5RAP2, FANCC, TRMT1, DRC2, NFIX, KMT2B, TBL1XR1, SUOX, RBPJ, ADK, ZBTB20, SETBP1, NF1, CUX2, PRPS1, ANKH, IRX5, PHIP, PHF21A, USB1, GAA, FLT4, PAX9, AHI1, HMGCS2, COA8, XPA, HSF4, MBD5, KCNA2, GNAI3, YWHAG, LEMD3, MMADHC, FUT8, SLC4A4, NDUFV1, UBE3B, CEP152, PGAP2, ALG8, MED25, CHST3, CEP290, NTRK1, DSPP, TBCD, CCT5, NIPBL, AP3B2, GAMT, FGD1, SNAP29, FRAS1, HDAC8, PDSS2, RELN, PLCB1, SPEG, SLC9A6, PLOD2, LRP2, KCNQ5, FZD6, POLR3B, TANGO2, SAMHD1, ODAD2, HPD, GK, WDR45, GABRG2, CAMK2A, ARID1B, FOLR1, TMEM240, IDUA, ARHGEF6, SDHA, STAMBP, CACNA1A, MKS1, SKIC3, EXOSC3, BLM, CDC6, PSMB8, SHANK1, ASPA, GUCY2C, SLC2A2, ASXL2, BCOR, KIF5A, SMC1A, CLN6, RAI1, PLP1, MMAA, PHF8, MAP2K1, TRIP12, DARS1, NUBPL, PGM3, EPG5, SYNGAP1, KIF11, SURF1, AHDC1, ANTXR1, VIPAS39, SDCCAG8, SPRED1, RRM2B, DCX, KIDINS220, AFG3L2, ALG13, SGPL1, HOXC13, SMARCA4, TSPAN7, GLB1, KCNQ3, PTF1A, ARMC9, GATAD2B, LHX4, TUBB3, CCND2, PACS2, SMOC1, FGF3, DLL3, FKRP, TCF20, SYNJ1, WDR62, ZMYND11, SPART, EDNRA, SLC6A1, UPF3B, ATP6V0A2, CDKN1C, CLDN19, IFT122, ATP8B1, ALG11, RERE, LGI4, ALDOB, STIL, AFF4, RAF1, PUF60, DARS2, ABCD4, PGAP3, RPE65, ORC6, COG7, ERCC3, SMAD3, SETD2, EEF1B2, ATR, BBS12, NHS, KAT6B, EBP, L1CAM, ALDH4A1, CDON, PORCN, SRY, MID1, FOXN1, CTSK, CTDP1, NUP62, GJA1, FAM111A, VAMP1, DYRK1A, ATP13A2, IFT80, ETHE1, ANO5, IARS1, PLA2G6, HADH, TRAPPC6B, ACOX1, ALMS1, SLC1A4, SOX3, ALX3, NRAS, STX1B, GMPPA, ADGRG1, COX10, TPP1, MAN2B1, ABCB11, ERF, FBXW4, HLCS, HNRNPK, ECEL1, KBTBD13, MYH8, COL4A2, WNT3, ZBTB18, CSTB, PIGH, PURA, DDB2, NFU1, NDE1, LRPPRC, HEXB, STRA6, CNOT3, AKR1D1, ACVR1, PIGL, NPHP4, EZH2, PRRT2, MCCC2, BBS2, LHX3, IGF2, EMX2, TAF1, UROS, HESX1, NSUN2, FBP1, GDF6, CDC42, ARL14EP, COX7B, SMPD1, PCDH19, FA2H, COL6A1, DYNC2H1, CEP135, MPLKIP, WRAP53, KDM5B, SLC39A14, ALAD, ST3GAL3, AP4M1, MATN3, RAB39B, LARP7, PSAP, CCDC88C, MOGS, PEX10, SRGAP3, RUNX2, ITGA7, CTCF, HSD17B10, PARN, TTC19, POGZ, HSPG2, USP9X, IDS, SLC45A1, DLD, PTDSS1, NLGN3, MYCN, SEC23B, CUL4B, THOC2, MMP13, MRPS22, CACNA1C, NRXN1, EIF3F, ALG1, ALPL, CDK13, COL2A1, SOX11, RMND1, SOX2, ETFA, PEPD, SLC5A5, COL10A1, CLN5, INPP5E, ZMPSTE24, NANS, TBCE, CRBN, ELN, CRB2, FANCD2, ZC4H2, EBF3, WDR73, CYB5R3, FLNB, GPC3, MAT1A, GCH1, DNAAF11, TOE1, COG1, TSEN2, ROBO3, FANCA, SNRPB, CLCN4, ERLIN2, BCS1L, CCBE1, DMP1, POLR3A, CNKSR2, ZC3H14, DNAAF4, GNAO1, IL1RAPL2, ELP2, ZIC3, NAA10, CLTC, QDPR, MYO5B, TUBA1A, DYNC1H1, RLIM, SCO1, XPC, RAD21, SCARF2, GHR, SZT2, CSNK2A1, PITX3, GLMN, BSND, ATL1, FOXE1, CA2, AGL, TSC1, GRHL3, NR2F1, FANCI, RNASEH2B, MFSD8, MC2R, ATP1A1, PRSS56, GALK1, GALC, CHMP1A, SGSH, HOXA13, ZNF335, MSX1, FTO, DNMT3B, ITPR1, IFT43, IGF1, GJA3, TSEN34, SMARCA2, PKD1L1, NSDHL, PRUNE1, SBDS, CTSA, RARB, MMUT, VPS13B, GJB3, STAR, WNT7A, KIAA0586, TBX5, POMT1, FBXO11, FANCG, FTSJ1, MAGEL2, SCN4A, SLC12A5, ACADS, CSPP1, AFF2, TSHB, FBXL4, NPHP3, TCTN3, POMT2, KDM5C, OTOGL, MCPH1, SLC6A3, CEP41, PPP1CB, DPP6, CA8, STT3A, FYCO1, ALG3, CARS2, LINS1, GATA4, SETD5, SHOC2, TECPR2, SATB2, POC1B, EIF2S3, PPA2, RPS19, ERCC5, TRPM1, CD96, ACTA2, NKX3-2, SLC25A15, SLC33A1, ASXL3, GATA6, MCCC1, FOXRED1, IVD, ATP7A, B3GALNT2, TRIM32, PHGDH, CPS1, PAX6, PPP2R1A, FLVCR1, KCNK9, KIF1A, KDM1A, TERT, B4GALNT1, AARS1, GLUL, RTEL1, WDR19, CHL1, CYP2U1, GLI3, CLCN7, POLR1D, TEK, AGPS, EML1, PEX5, CDH3, ROR2, RETREG1, TGFB1, EXT2, SUCLG1, TUSC3, KCNJ6, IL1RAPL1, TSEN54, ATIC, GRIA2, PRSS12, MMACHC, AMT, GUSB, WWOX, SLC19A3, MBTPS2, CASR, ASAH1, HOXA1, SON, MECP2, SLC35D1, TCF4, SLC17A5, NT5C3A, CAMK2B, SMAD4, RBBP8, PYCR1, SLC35A1, FERRY3, HCN1, CRPPA, HPGD, ALDH7A1, SETD1A, KCNH1, CHUK, DHFR, GRIN2B, FOXE3, UVSSA, BPNT2, CDKL5, CEP104, ATP1A2, MOCS1, GDF5, CACNA1G, VLDLR, ARV1, MESP2, TTI2, GRID2, CHSY1, RTN4IP1, GRIN2A, GRIA4, JAM3, COG4, DMD, CAMTA1, NPR2, MFSD2A, DKC1, EHMT1, SNX14, ERCC1, CASK, TUBB2B, DVL1, GTPBP2, IFT172, TCF12, LIG4, ZDHHC9, AGXT, BCKDHB, CLCN2, RIT1, TUBG1, ARHGEF9, MAPRE2, ALG12, TYRP1, UGT1A1, TRPV4, L2HGDH, NR5A1, SACS, NEXMIF, DLL4, FGFR2, COG5, FMR1, ATM, EP300, TMEM126B, GSS, TAF13, LARGE1, MED17, B4GALT7, ERMARD, MTRR, RNASEH2C, COL9A2, DNMT3A, THRA, HSPD1, ADGRG6, ADNP, PET100, SOX10, SPG11, GDI1, IFIH1, CIB2, TCTN2, PAX3, PDE4D, COL18A1, SHANK2, PEX14, CCDC40, PRKD1, JAGN1, SMARCE1, NACC1, ZFYVE26, NPHS1, PDHA1, PIGT, SCN1A, DHX30, SLC27A4, GALT, JAG1, RPGRIP1, NAGS, ABHD5, GMPPB, LAMP2, ACADVL, KCND3, SLC2A1, PACS1, IRF2BPL, NDUFAF2, SYN1, PCCA, CCNO, GABRB2, RAX, POLR1C, ZIC2, MSX2, CNNM2, MSMO1, TMEM70, TSFM, TXNL4A, CBL, TRMT10A, SLC46A1, WDR4, CTNNB1, RSPO4, CKAP2L, COL4A4, SLC39A8, ABCC9, PTCH1, COL9A3, DHCR24, RNF125, SOX17, ALDOA, CHD4, NR2F2, OCRL, CRYBA1, KMT2A, GNPTG, ROGDI, TGFB3, EOGT, PAX8, DLG1, MTRFR, RXYLT1, CEP57, FAM161A, CYP1B1, HCCS, TBC1D24, TUBGCP6, OTULIN, TTC8, FAR1, ODAD1, EXTL3, PTS, ST3GAL5, PQBP1, DIAPH1, DOCK7, TBX15, IQSEC2, AP1S2, KCNJ11, WNT1, TUBB4A, CRADD, SDHAF1, PPM1D, LTBP3, B3GLCT, RPL10, PPP2R5D, GALE, ADA, PAK3, BRAT1, SMARCD2, PSPH, CHRNG, DNAJC12, USP27X, DIP2B, DENND5A, LTBP2, UMPS, TMEM216, DPAGT1, FANCE, D2HGDH, TCN2, KARS1, MGAT2, FOXP2, PEX11B, NDUFS7, AIPL1, NBAS, FKBP14, FREM2, ADPRS, PIGA, PEX26, COQ9, ASL, PIK3R2, ALX4, KIFBP, TLK2, DNAJC19, SLC25A12, DHCR7, COL4A3, LMNA, BBS10, EIF4A3, CLN8, WDR26, PHF6, FOXF1, GLDC, PEX19, TMCO1, DRC4, STAT1, NAGA, SLC6A19, CDH23, LRP5, HTRA2, ERCC2, C12orf57, GRIK2, PTPN11, SOS1, CRYBB2, SIL1, ASS1, EIF2AK3, C19orf12, TGFB2, PLAA, FTL, AKT3, DLG3, KCTD7, MAP3K1, TH, SOX5, GBA1, KCNQ2, CRYAA, LDB3, GJB1, COX15, GPSM2, CRYBB1, SCO2, CEP83, H1-4, GRIN1, UBA5, GJC2, WNT10B, KRAS, FGF10, SPAG1, AIMP1, GJB2, SCN2A, RPS6KA3, RSPH1, HSD3B7, IRF6, PEX1, NMNAT1, AP4E1, NOG, OPA3, BICD2, DNM1, GFAP, ALDH3A2, HUWE1, MFRP, UBE3A, SLX4, DPM3, BUB1B, TBX1, KAT6A, ERCC8, MLC1, FAAH2, MED13L, VSX2, CBS, ACTG1, AGA, OFD1, DPF2, DSTYK, LAMA1, FOXC1, SALL1, CTSF, RORA, SKI, SLC25A26, ABCD1, EVC2, SIX1, PDE6G, ZFP57, DNAAF19, FAM20A, ASPM, SLC12A6, POU1F1, GPAA1, EFTUD2, ACAN, KMT2D, MVK, PROP1, SIX5, PNPT1, MEF2C, KANSL1, KIF2A, MGP, SLC25A22, KDM6A, CPLANE1, GRM1, STRADA, ESCO2, TRIT1, CHRDL1, BBS1, WDR81, PYCR2, ATP6V1B2, DOLK, PEX12, GLE1, RNF135, NONO, RAB18, KPTN, ZEB2, MAN1B1, NDUFS8, DOCK6, HYAL1, SIK1, IGF1R, KLF1, TBX20, GTF2H5, PGM1, HTT, PMM2, PNKP, LAMC3, INPPL1, NAA15, TUBA8, VPS33B, NT5C2, HR, IDH2, PIGO, GABBR2, LFNG, HCFC1, DHTKD1, HYCC1, CRYBB3, PDGFRB, COMP, ACY1, HNRNPH2, WDPCP, HOXD13, MAF, C2CD3, CDH15, INPP5K, SH3PXD2B, KLHL40, AUTS2, GATM, HADHA, IHH, PRMT7, HERC1, HECW2, TNIK, BMPR1B, MPI, FGF12, TRIP11, PRODH, SET, TBX3, PKHD1, TUBB2A, HDAC4, ARSL, ZNF711, HSD17B4, NUP107, CIT, BSCL2, ATP6V1A, FIG4, ZBTB24, IL11RA, IFITM5, SMARCB1, PLK4, BBS5, ARFGEF2, CYP7B1, TP63, MAB21L2, AP4B1, FOXP1, DEPDC5, TWIST2, LAMB1, BMPER, STXBP1, LMBRD1, BFSP2, TAT, FBN1, KCNB1, NRXN2, OGT, NSD1, BLTP1, DCC, SPR, B3GALT6, SIX3, GRIA3, CTC1, MICU1, SLC26A2, CREBBP, ARID2, ASXL1, AMPD2, EYA1, HEXA, FLNA, CERT1, KCNT1, CHD7, KCNQ1, MTO1, GTPBP3, PNPLA6, GRM6, DYNC2I2, IER3IP1, GCDH, WDR35, CENPF, ERCC4, LONP1, PCGF2, ALDH5A1, DDX11, ACTB, SSR4, ATP1A3, DIS3L2, PIK3R1, JAK3, HPSE2, CDH11, BCL11A, MKKS, SIN3A, COL4A1, PC, MNX1, SUMF1, DDX53, ACAT1, PEX16, CLN3, PPT1, DPM1, EPB41L1, FMN2, OCLN, MYT1L, CNTNAP2, ABCC6, WASHC5, PCNT, TRAPPC9, NAGLU, TBX22, SC5D, SLC25A38, CTNS

Column: pnas.2404173121.sd04.xlsx-candidate_genes-PsyGeNET_biopolar
Genes (444): CALM2, PALB2, ERBB4, UCP2, CACNB2, POLG, PPP2R2C, CASP8, IGF1, NRG3, GRIK1, EGR3, TRPC7, MCHR1, SLC6A4, SYNE1, PSEN2, GADL1, GABRA5, GRIA1, MT-ND1, GRM7, GRIK5, DAZAP1, ATF5, GRIN3A, BCHE, MMP9, CHRNA7, SLC17A6, SCN8A, TCF7L2, ROR1, NRGN, PDYN, ADRA1A, TUBA8, AKT1, ATP1A3, NPAS3, SLC12A6, HLA-DRB4, PDE4A, CALR, PMCH, SLC17A7, FOXP3, FGF20, SLC6A13, CXCL8, PER3, INPP1, NDUFV3, TCF4, NNMT, GABRB3, COMT, DNAJB1, NDST3, PCLO, ULK4, TGFB1, CSRP1, CDH7, PLA2G2A, KCNQ2, CHRNA2, AVP, MPPE1, DCLK1, FBXL3, SMS, LHX5, PLA2G6, PFKFB3, HLA-E, GABRB2, DCTN5, MTR, MC2R, SLC18A2, GSK3B, BMAL2, ST8SIA2, HTR3A, KAT6B, HINT1, TSPO, HIF1A, DGKH, SAT1, DIO2, MBL2, GSTZ1, NRXN3, IFNA1, RACK1, DPYSL2, RGS4, PLCB1, CRH, GRM4, MTHFR, GPRC5D, CUX2, ADRA2C, BHLHE40, BCR, PPP1R1B, GRIN2B, ADCY8, NRXN1, CARTPT, ACTB, SLC22A16, APOD, YWHAH, TDO2, DLG4, PDE4B, NR3C1, PPARD, NCAM1, IMPA1, BHLHE41, DUSP6, CHMP1B, ADCYAP1, SRSF3, GRIK2, PTPA, YWHAE, PGP, VIPR2, ACE, NRG1, CNR1, TPH1, CHRM2, GRIK4, CRHR2, TACR1, HTR1A, NDUFV1, BRCA2, BDNF, VAPA, NTNG2, EGR2, PLA2G1B, HCAR3, EHHADH, SEC24C, ASTN2, AKAP10, MDGA1, ITIH4, GAP43, MLLT3, HPGDS, GPR50, CCL2, KCTD12, TMSB10, PCNT, FGFR2, FABP7, KMO, SYN3, SEZ6L, S100A10, TLL2, USP46, SPR, GABRG1, CNR2, HSPA4, DBN1, PROKR2, NPAS4, IL1RN, P2RX7, TOM1, PLCG1, PPP3CC, SLC1A1, MLC1, GRM3, RELN, PRKCI, SST, AKT2, GRIN2A, GABRA1, SLC39A3, WFS1, GNB1L, SERPINA1, HTR4, SHANK3, CACNA1B, DISC1, ITGA9, LDHA, NR2E1, SYNGR1, TSPAN8, ADM, PLA2G4A, DRD1, DGKB, MBD5, DAOA, MAGI2, CHRFAM7A, CACNA1A, CLOCK, HTR1B, XBP1, SLC25A4, NEK4, CCKAR, GRM5, CHRNA6, GRIA3, VEGFA, HLA-DRB1, GABRR2, MAP2, PTGDS, PON1, SIRT1, POU3F2, PBRM1, IMPA2, ATP1A2, HMGXB4, INS, NR1D1, PLCXD3, ITPR1, BCL9, ADCY2, CRY1, NEDD4, FADS2, SNAP25, PDE9A, GPR78, GSTT1, NPAS2, SLC1A3, ANK3, DLG2, MAOA, AANAT, IFNG, PPID, BID, ALDH2, STAB1, ALOX12, ZNF804A, DBNL, GLYAT, NEFL, GRIN1, ANKK1, NOS3, CSNK1E, SLC18A1, IL6, GRN, FGF17, PDLIM5, AKR1C4, CREB1, APP, CACNG5, FKBP5, TLR2, CSMD1, GABRA3, S1PR1, BCL2, DOK5, AVPR1B, VGF, NCS1, HIP1R, AFG1L, GAD1, TPO, CNTNAP2, NR4A2, CTLA4, DTNBP1, RASGRP1, ST3GAL1, OTX2, PGAM1, GDNF, SP8, GRIA2, IMPACT, NFIX, NDUFV2, CAMK2A, DRD5, SORCS2, BDKRB2, MFGE8, MAPK1, ADARB1, ATF4, SSTR5, PER2, SOD2, DRD3, DSCAM, RNF41, ATP1A1, HTR2A, MMP10, KLK8, PIP4K2A, ERVW-1, RASGRF1, ITIH3, FOXO3, GSTM1, SP4, DNMT1, PFKL, POMC, HTR2C, CDH17, CHRNB3, NCAN, PRKCZ, ME2, HLA-G, AGT, CNTN6, TLR4, HSPA5, CBS, SLC1A6, ESR1, VIP, SLC1A2, TH, NTRK2, DRD4, MAGI1, CACNA1C, ADCY3, IFT27, KCNN3, MAOB, FYN, DAO, GLO1, ARRB2, SLC6A3, KCNQ3, ACADS, WHRN, ADRB2, VDR, DDC, TSNAX, ERBB3, FZD4, REN, DBH, SFRP1, PIK3C3, GABRB1, NEFM, MTHFD1, LARS2, SLC6A2, HTR5A, DRD2, IL2RB, PRODH, APOE, TIMELESS, IL1B, RORA, F9, DNAH8, DOCK9, CRHR1, FGFR1, GFAP, PHETA1, CNTN4, TPH2, BMAL1, SRRT, RFX4, MCHR2, GABRR1, NLGN1, HSP90B1, GRK3, PREP, TNF, BAG1, GNAL, ARHGEF10, CRY2, GNB3, ABCA13, PIP4K2C, DKK4, RAPGEF5, LMAN2L, NOTCH4, PDE10A, LBX1, HTR3B, CCK, YWHAZ, OPRK1, IGFBP2, DLX1, CLEC10A, GAL, BRD1, ITGAM, NOD2, TAAR6, GRID1, G6PD, ASMT, DORIP1, S100B, ITIH1, NAPG, DLG3, TGM2

Column: pnas.2404173121.sd04.xlsx-candidate_genes-PsyGeNET_depressive
Genes (536): GRN, ABCC9, OR7D4, CRHR2, PLA2G1B, TOMM40, CACNA1C, CTLA4, NRG1, TLR7, PPP3CC, OPRM1, ADRB1, IRF7, MTR, EGR3, DLG3, FGF2, GABRA5, PFKFB3, USP46, VPS13A, OPRK1, FGF20, NEFL, MAP2K5, PLG, DNMT3B, SPR, HDAC5, CCL2, OPN4, ERBB3, STMN1, EMP1, M6PR, IMPA2, ADRA2A, MAPK8, PDE4A, BCL9, NOS2, ALK, SLC6A13, CHRNB3, ADCY7, GLUL, IL18, APAF1, DGKB, DGKH, PINK1, MAPK3, CTNND2, AVPR1B, GLO1, CPLX2, HOMER1, ABI3BP, EHD3, CUX1, FOLH1, GRM3, GABRA1, NR3C1, MAP2K1, TAAR6, CAMK2A, RGS6, HTR1D, SLIT3, HDAC2, TBC1D25, FOSB, CYP19A1, MT2A, CCR7, GRM2, ATXN1, SSTR3, CD34, TRIM69, TEF, CRH, MAPK14, CALCA, HP, TIMELESS, GSK3B, GABRB3, NDUFV1, ADCYAP1R1, CSMD2, ITGAL, GALR2, SGCE, RNF123, CHRNA6, CXCL10, FOXD3, CCKAR, HSF1, PER3, DRD2, GRIK4, NTRK2, SOD2, GJA1, AKT1, LRP1, KCNK2, SLC6A4, DCANP1, MYT1L, HTR4, NDUFV2, DAO, LTA4H, CRMP1, SLC6A3, KMO, HTR2C, IL1A, CNP, ABO, NCKAP5, HSPA1B, GABRB2, TPH2, MC4R, SFRP1, GAD1, PDCD6, GRIN2B, NCAM1, GYPE, GRM1, CXCL8, TH, GABPA, HDAC6, OXT, KCNK9, SERPINE1, NELL1, ACE, RARA, DISC1, HTR1B, GABRA6, SLC17A6, ATXN3, SERPINA1, SMS, HSPA1A, PROK2, SRD5A1, APRT, HTR3A, PLA2G2A, MT-CO2, EGFR, CSF2RB, HTR5A, HPSE, APP, AKAP8, DLG4, MAP2, SAT1, SETDB1, HCN1, CLOCK, MCHR1, KDR, PLXNA2, BDKRB2, BCL2, PDE4D, NPY2R, PNOC, SLC17A7, SRRT, AVP, NPAS3, TNFRSF1B, PDE4B, WFS1, TNFSF13B, HCRT, ANK3, GDNF, CNTNAP2, ESR1, GNAS, SNAP25, ZNF804A, ZBTB16, TPH1, PRIMA1, KPNA3, SYNE1, CRHBP, CALM2, CYP2D6, PROM1, COMT, CARTPT, DPP4, SYNDIG1, FGFR2, SLC1A6, MDM4, ASMT, ADCY5, RORA, SIRT1, HSD11B1, UCN, REST, PDE1B, HSPA1L, SLC6A1, IL10, LRP8, LGI1, GRIA2, FEV, TXNRD2, IFNG, RNPS1, CYP2C19, CREB1, CCL24, RAPH1, GSTM1, SYN1, IL6, HCRTR1, GPX1, GH1, LEP, BDNF, KYAT3, TACR1, CRY1, CNR2, NPY, CHRNA4, S100B, CNR1, DUSP1, SOD1, HSPA4, IL24, PPARG, HTR2A, HTR1A, GRPR, GPR50, SELP, NR1D1, HSP90AA1, STIP1, ARSA, NTF3, IL6R, CDKN2A, TBX21, SIGMAR1, GSTT1, GRIK2, ADORA2A, HDAC4, NGF, SLC18A1, ADRA1A, PAWR, TNF, DBH, GRK2, MYD88, HTR3B, DGCR8, CRY2, FASN, DRD3, NQO1, EGF, DEAF1, CDH13, CDH7, PPP1R1B, R3HDML, NEFM, IL11, PSEN1, STAT3, ADCY3, TTC9B, HP1BP3, BSCL2, NGFR, GAD2, PCLO, LHPP, VAMP2, BAG1, SYNJ2, BICC1, NR3C2, MORC1, FKBP4, ARRB1, AQP4, GABRA3, BMAL1, CPLX1, TERT, CRHR1, NPSR1, MCTP2, IL1B, QKI, FGF17, IFNAR1, TRPM2, NFKB1, IL1RN, TAC1, OXTR, ATF3, SGK1, ACSM1, RNF41, TAS2R38, NRXN1, PMCH, GAP43, TBX19, UCN3, TOR1A, HTR7, MAOB, GFAP, GMIP, PTPRR, HSPB3, CREBBP, GRIN2A, TNFRSF1A, PDCD2, SLC6A15, PDLIM5, FREM3, VEGFA, ALG8, GRIA1, NOS3, DLG2, IKBKE, DDIT4, CYP1B1, WWC1, KCNS1, CMKLR1, TPPP, RGS1, ATP2A2, SLC5A7, VDR, PDE11A, REN, SULT1A1, DRD4, MAPK1, SMOX, FOXP2, HPGDS, ATP1A3, IFNA1, TRH, PEX5L, HDAC9, ATF4, SLC29A3, LDHA, CC2D1A, EDEM1, MMAB, PRNP, ACP1, SEC24C, RGS4, SLCO1C1, HCN4, TLE1, MC1R, SOX9, FMR1, NR4A2, SST, MTOR, ATP7B, POMC, CCR6, GABBR2, CNTF, SLC12A5, KCTD12, NTRK3, CHRM2, HES6, PITX3, GDE1, SIRT2, NTS, TSNAX, NTSR1, TTR, EIF4B, CACNA1D, DAOA, HTT, HDAC1, MAP6, REEP5, NTM, GLT8D1, KAT2B, TDO2, CHRNA2, BCR, GABRD, IL9R, SLC1A2, CMYA5, HLF, DNMT1, HTR6, DPYSL2, GRM5, PDYN, ARTN, AGT, CRP, GRIK3, PRL, ARHGEF10, RELN, DTNBP1, BMP7, DRD1, MAOA, SERPINA6, PYY, BRCA1, IL2RA, PRKCB, SLC1A1, PFKL, PCNT, TYK2, ADRA2C, CCND1, LSAMP, ADCY8, ANPEP, CRTC1, ENPEP, RAPGEF5, IGF1, CHAT, S100A10, PTGS2, ITIH1, AP2B1, SLC18A2, GNB3, PROKR2, OAS2, ADRA1B, MTHFR, PSMB4, FKBP5, TGFB1, PTX3, DDC, DUSP6, ESR2, HIF1A, CYP1A1, RAC1, GAL, PEA15, P2RX7, INS, AGO1, PENK, IDO1, FGFR1, DKK4, SSTR5, SERTAD1, POLG, IL20, GRID1, DUSP4, SLC1A3, CAT, TFCP2, PRKCI, A2M, VGF, NPAS2, MED12, GRIA3, ADCYAP1, NPS, SLC6A2, LIF, GRM7, FTO, ABCB1, PRND, CYP2C9, AR, MMP8, ANKK1, ARRB2, PLCB1, AANAT, PER2, KALRN, KCNJ6, TBX1

Column: pnas.2404173121.sd04.xlsx-candidate_genes-PsyGeNET_SCZ
Genes (719): MPZL1, BCL9, IGF2, CDKN1C, CYP3A5, MBD2, GCH1, WNK3, GNB1L, MAPK3, GFRA1, FBXO45, MAD1L1, TPH2, APC, IGF1, CADPS2, SEMA3D, ITIH1, CTXN3, S100A9, TCF4, CREB1, SLC25A27, CALY, HLA-DRB4, ADSS2, RIMS3, HOMER1, TNFSF13, SRSF10, PTPN21, MAPK8, SLC18A1, MTR, GRB2, APOBEC3A, NDP, GFRA3, HLA-C, SLC18A2, ME2, FKBP5, IL3RA, AMACR, SIGMAR1, NPAS2, PRDX6, CD163, ALOX12, ST6GALNAC1, DLG4, GABRB1, SLC6A12, CACNA1C, ULK4, DNMT3B, AKR1A1, TCF7L2, CDC42, APBA2, CHRNA3, JARID2, LILRB1, CCKAR, PAWR, MED15, CTSK, IL18R1, PPP3R1, TLR4, HDAC4, ABCA1, DCDC2, BHLHE40, CCND2, NOTCH4, HCRTR1, SHANK1, ADAMTSL3, MTNR1A, GSN, GLUL, CRHR1, PTPRC, GRIK1, PCDH8, WWC1, TNXB, CXCL8, RANBP9, HTR3B, SOX10, ERBB3, VLDLR, CHRM1, DKK3, GRIK3, NAV1, LPL, XRCC1, DLG3, NPY, CTNNA2, NPY1R, SLC6A9, ACTR2, PLA2G4A, GRK6, RCBTB1, ARHGEF11, BCL11A, DIO3, LIF, GRIA3, TNFRSF1A, SLIT3, TBP, ADNP, HMGA1, TLR3, DBN1, HTR3A, ZSCAN31, UHMK1, PPIA, HLA-E, GABARAP, NNMT, CYFIP1, HTR1A, SH3PXD2A, ARVCF, GRIK4, PI4KA, EN2, RHD, ABCA13, C1QB, RGS2, PLP1, UFD1, LMOD2, RARA, ANKK1, CCDC68, AVPR1A, ITGB3, GSTM1, CACNG2, CMYA5, MCAT, LSAMP, DLGAP2, ZNF74, SEMA3A, HSPA1B, GNA12, SRR, CYP2B6, FSTL1, BLOC1S1, KCNH6, MAG, OXT, HLA-A, MMP9, RBP1, ST3GAL1, PDLIM5, CSF2, ADNP2, GRIA2, NCS1, NDST3, DLX1, CCDC86, SYNGR1, ADAMTS12, SLC1A6, SLC1A2, NGFR, PTGS2, NR2E1, ASAH1, PLLP, GFAP, ADK, PSAT1, KCNQ2, DRD3, IL19, MYT1L, SLC30A3, ADM, HDAC1, TRMT2A, PINK1, MEF2A, PDGFRB, FEZ1, H2AX, DGCR8, DDR1, PCDH17, HSPA1A, CSF2RA, PTPN6, GRN, FOXP2, GPS1, HHAT, HLA-DQB1, B3GAT2, PLG, FAS, ADCYAP1, ATXN2, DYM, CALB1, TF, IL4, MMP3, SHMT1, YWHAE, SLC12A5, ICAM1, SIRPB1, SNX31, ARHGAP26, MAOA, GSTA1, GSTP1, SRGAP3, ADRA2A, GABRG2, XBP1, DAZAP1, PI4K2B, YWHAZ, PANK2, ACE, SAT1, APOH, MICB, AUTS2, CNNM2, SLC6A2, SNCB, LRP8, ADAM12, HPS4, CHRNA5, MAPK1, IL18, TRPM1, CHRM2, ASTN2, NLGN1, CYP2E1, B3GAT1, CYP2D6, MARK2, ADARB1, STON2, CNIH3, DNMT1, LRP2, R3HDML, NTRK3, LMAN2L, ITIH3, ALDH3A1, PICK1, AGA, NQO2, CNTF, GCLC, TREM1, DKK4, HTR3D, CTNND2, ALK, SYNGAP1, GAP43, SLC38A2, FGF2, CCR5, ITGAM, CHRM4, KAT8, GNAL, LYRM4, DCC, PBRM1, PMP2, TNIK, DICER1, SETDB1, CYP1A2, TSNARE1, GABRB3, CHRNA7, SBNO2, PTGS1, EFCAB11, TENM4, GABRR1, CNR2, IMPA2, BLOC1S3, MED12, CDC42SE2, LASP1, SP8, HSPA12A, RETREG2, SLC12A2, HMOX1, ELAVL2, PIK3C3, KLF5, AQP4, CHEK1, NPSR1, MDH1, GABRA4, APOBEC3C, NDEL1, EGR4, PLEKHA6, NR4A2, GRIN3A, NRXN2, PTPN1, GRM5, PDIK1L, NDUFV1, PSD, PTGER3, ACSM1, SLC17A6, SDHA, ESR1, CRH, TGM2, QKI, TAP1, PPARA, NTRK2, LEP, HLA-B, ERVW-1, ITGA8, PLA2G6, TYR, SV2A, TH, TET1, CACNG8, PON1, GRIA1, CACNB2, FYN, SOD2, SST, IFNL3, SRD5A2, ZDHHC8, CACNG5, ALDH1A1, JAG2, PRL, PEMT, PNPO, FTL, MEGF10, SREBF2, PCK1, ACTB, NFASC, CSF2RB, PDE4A, KCNS3, TACR3, EMX2, MAP2K7, TLR2, ATM, CRMP1, CHRNA4, ATOH7, HPGDS, SIRT1, LARS2, PRODH2, MBNL1, ATP2A2, GPR52, KIF2A, TMEM245, MDGA1, ETNPPL, TPI1, ACSL6, GRM7, NDUFS1, PITX3, CGNL1, ABCB1, FXYD6, NOS1AP, IL10RA, MDK, CLDN5, FOLH1, CTRL, FMR1, VIP, PLA2G1B, EGR3, CDC25C, AGER, ARHGAP1, VRK2, HDAC3, SETD1A, ARC, NPAS3, HOMER2, CACNA1B, SYT11, SMAD5, GSTM2, KPNA3, UNC5C, HCAR3, CHAT, GNAO1, PSEN2, GRIN2C, CNPPD1, DGCR6, NPS, IL1RN, KCNN3, IPO5, SYN1, CHRNB2, CSNK1E, DNM1, PLSCR4, DLG2, CSMD1, NLGN2, KCTD12, IL3, GABBR1, CSMD2, CCND1, SDCCAG8, SOBP, HTR1F, SLC23A3, BAG1, CALR, ARHGAP18, ALDH3B1, HK1, PKNOX2, GRID1, PIP4K2A, ADH1B, CCNA2, RELA, MOG, LCN2, GRM8, CDC42EP3, BTC, MAPK14, TNFRSF1B, ENO2, GJA8, STXBP1, SPTBN2, PDYN, MAGI1, SLC6A3, PLAT, CDK5R1, FZD3, CNP, PPP3CC, FUT8, B3GNT2, GRM4, BRD1, HTR4, MBP, RASD2, IL2, IFNG, CLU, CTNNB1, MSS51, PSD3, HTR5A, S100B, PLAA, TAP2, CHGA, H1-4, DOCK4, ATF4, SULT4A1, PRKCA, VSNL1, SLC7A10, CAMKK2, PCNT, CYP3A4, STX1A, KIF17, PTPN5, ARHGAP32, FXYD1, PIP4K2C, CTCF, SMARCA2, BTBD9, RAI1, XRCC4, GRB10, HDAC2, NEUROG1, CETN1, NPTN, KREMEN1, SP1, STH, CRP, IL10, TBX1, NPAS4, BECN1, REST, SOX5, OPRM1, EN1, LHX6, FABP7, KCNH2, LMX1B, PTPRZ1, ERBB4, GPR78, OLIG2, NEFL, TDO2, PAX6, DCLK1, CTLA4, MCHR2, IL17C, GNPAT, IDE, FGFR2, PAH, CSPG5, ADORA2A, OPA1, GNAS, PDE10A, MYO9B, OXSR1, SLC17A7, SYN3, MLC1, GPM6A, TMSB10, DNMT3L, GSTT2, ST8SIA2, MYO5B, H1-5, MCHR1, CLOCK, IL12B, FABP5, FADS2, PPP1R9B, MAP6, CDK5, BACE1, SREBF1, SLC6A5, KCNQ3, PHOX2B, HSPA9, CDH17, CHRM5, IGF2BP2, APOE, RIMS2, KCNJ3, CKB, CACNA1F, HTR3E, TSPAN8, PAK5, PPARGC1A, PAFAH1B1, LPAR1, EML5, GSTT1, HTR2C, APOD, GABRA5, TOP3B, PLA2G4B, NDE1, TRPM2, CD34, SLC6A11, ANK3, CHRFAM7A, PIK3CA, UCP2, ADORA1, CLVS2, EGR2, ACHE, BRCA1, GLO1, NCAN, GNB3, NRN1, IL6, RTKN2, SNAP29, MYO16, TAAR1, EIF2S1, MCTP2, CDK16, DRD2, TPT1, RAPGEF6, LMX1A, SLC39A3, CAV1, CBS, SERPINI1, NTS, CASP3, CHGB, EFNB2, C9orf72, HSPA1L, GRM1, KMO, MTHFD1, NPAS1, PTPRA, NUFIP2, GADD45B, ACP1, BRAP, BCL2, RGS5, GABRA1, MSRB1, LIFR, DLGAP1, PLA2G4C, GRIA4, ADRA1A, GDNF, ADCYAP1R1, DAAM2, IL2RG, GPR50, JUN, CEACAM21, PDE7B, CCK, NCAM1, PRSS16, JAG1, ESR2, IL1RAPL1, ALDH1A2, PDZK1, HAGH, SOCS2, AMBRA1, TGFB1, HDAC9, FBP1, MC5R, KMT2A, PDE4D, NUMBL, ZIC2, MSRA, PPP1R1B, BID, SLC1A3, LTA, GRIN2A, MAGI2, TXNDC5, NRXN3, LRRTM1, TAPBP, OPCML, DDO, ESS2

Column: pnas.2404173121.sd04.xlsx-candidate_genes-Satterstrom_ASD
Genes (102): PHF2, CHD8, CREBBP, SIN3A, CELF4, NSD1, GABRB3, FOXP2, GFAP, GABRB2, NR3C2, GRIA2, ADNP, RFX3, KMT2E, PPP5C, CACNA1E, SHANK2, DSCAM, DNMT3A, POGZ, PRR12, PHF12, HDLBP, TBL1XR1, SYNGAP1, ZMYND8, SHANK3, KDM5B, AP2S1, SLC6A1, ELAVL3, SCN2A, EIF3G, DPYSL2, NCOA1, ANK2, DIP2A, NUP155, CORO1A, MAP1A, SPAST, TCF7L2, NRXN1, ANKRD11, CTNNB1, CACNA2D3, SETD5, WAC, TCF20, ASXL3, PPP2R5D, SATB1, FOXP1, KCNMA1, PTEN, VEZF1, STXBP1, TRIM23, PAX5, SKI, TCF4, KIAA0232, MBD5, TM9SF4, TRIP12, SCN1A, NACC1, GNAI1, KMT5B, TRAF7, DEAF1, PTK7, BCL11A, KDM6B, CHD2, ARID1B, ASH1L, DYRK1A, MKX, SMARCC2, RAI1, PHF21A, GIGYF1, TBR1, HECTD4, SRPRA, TEK, IRF2BPL, PPP1R9B, TLK2, GRIN2B, TAOK1, KMT2C, LRRC4C, LDB1, RORB, KCNQ3, UBR1, MED13L, MYT1L, DYNC1H1
